Paper: PMC6334457
Source: Rummagene, which extracts columns of genes from supplementary tables. Genes are given as human symbols even where the study used another organism, and not in the table's order.

Column: 13287_2018_1120_MOESM2_ESM.xlsx-上调gene-Gene
Caption: self-renewal and reverses senescence in hHFMSCs, next-generation sequencing (NGS) was utilized. A total of 56,**2**  The details of the DEGs. (XLSX 161 kb)
Genes (2041): PSD, BMP3, LTBP2, ELMOD1, EGFR, TESMIN, PSG6, RUNX2, ALPK2, SPAG17, KCND3, GTF2IRD1, VEPH1, DGKA, GALNT15, ITGA2, SEMA7A, RCC2, MMP23B, SLIT1, UBXN8, RGL3, CEP250, RGS2, C3, DUT, NXF3, CMA1, TPCN1, H2AC12, SAMD5, TGFBR2, ZNF302, SERPINB9, RECK, EBF1, SOCS1, FGF13, CD82, COL6A1, TSHZ1, GFPT2, CHST8, RETREG1, PDGFRA, FRMPD4, SLC25A13, CDC45, GFOD1, GNA12, SH2B3, LUC7L, HPGD, BCL7A, IL18R1, A4GALT, ATP8B1, PXDN, PSIP1, TRIM17, RAB20, MFSD2B, PRKG1, ARHGDIB, SH3BP4, LMBR1L, PDLIM2, SRCAP, BMAL2, KDELR3, LTK, PCSK9, SPINK9, SLC7A8, MXRA8, TCN2, KCP, ESPN, GMNN, CDRT4, APCDD1, FADS3, LRP1, MT2A, GLI2, OXTR, CD164L2, ARRB1, SLC20A2, PNRC1, SLC12A5, MAPK3, GALNT17, HEBP1, C2orf80, CDC42EP2, HCK, ARHGAP31, PCDH9, NRP2, CKAP4, MAPK8IP2, SFMBT1, KCTD15, CERS5, GPR39, PPP1R14A, PLEKHG3, SBSN, CHST2, CHST7, BDKRB1, S1PR3, PLAU, HMGA1, SUB1, OLFML2A, DOK5, FYCO1, NDC80, ARMH4, CPT1B, CFAP20, TCF21, KIAA1958, SLC16A7, BPGM, E2F1, TNNT1, ATL1, CRABP2, FAM241B, IL4R, LTBP1, ZNF467, CEMIP, PDE2A, PGAP4, CNN1, NKX3-2, PALM2AKAP2, DIP2C, DUSP5, EBNA1BP2, ERBB3, ANXA5, EPB41L3, C1orf226, ASPN, JAM2, STK10, PPARGC1A, IL27RA, MAP6, PSG4, COL14A1, SHOX2, PAPSS2, IL1R1, CDH15, SEMA6D, PRDM8, ATXN7, FOXRED2, XIRP2, SUSD6, TRIM58, ACSS1, NFASC, SLC29A2, NELL1, BCL2L1, BICC1, CCR10, FCHSD1, KLF2, NCDN, ATOH8, LIPH, DUSP9, MMP1, PLEKHA2, NTN4, FGD5, PLXNB1, PPARA, ERGIC2, SNTB1, PTPRC, DPP4, TPST2, FAM114A1, STXBP6, PML, ADM, DUSP1, TAF9B, FAM178B, MVP, RIMS2, AMOTL2, CD44, FGF2, SLC7A1, PTGER3, FHAD1, COL1A2, RAB26, TNS3, SLC11A2, PDLIM1, ZIC2, CCN1, LIMCH1, JPH4, ARHGEF17, IRAG1, VIM, LRATD1, PAPSS1, AR, METRNL, TXNIP, AJUBA, POU2F2, LMOD1, CCDC102A, KRTAP2-3, PRICKLE2, HEY1, DRP2, ADAMDEC1, HEXB, BAMBI, GSR, ZDHHC14, SH2D5, NEK6, NFE2, DDX39A, PPP1R3G, PINK1, IER5L, NBAS, SESTD1, SH3GL3, CCNJL, RAD54L, LRRC69, DCP2, KLHDC8B, LGALSL, HS3ST3A1, SPINT1, GPR161, LAMA1, ANKRD23, GRIK4, PLEKHA3, KRT33B, AKNAD1, MYO3B, NBPF14, TRIB1, CCIN, NFATC3, POU2F3, BAALC, PRRX1, KBTBD8, SKIL, AURKB, VDR, GLIS3, C11orf96, FAM162B, WNT2, APOL4, FRAS1, PCSK1N, CPA4, CLMN, IGFBP2, ZMAT4, LRRC4C, IL32, MYH9, ARHGAP22, MGLL, C22orf15, FKBP1A, TMEM204, WDR76, SARM1, LAMC1, TRAF3IP3, PPP2R2B, RILPL1, PRELP, IRS1, EIF4E3, RYR2, MAPRE2, FZD8, LOXL2, F12, FAM149A, FAM13C, EMILIN2, GPR176, FAM180A, ADAMTS6, RAB11FIP5, CRIM1, LCE2C, S100A10, H3C3, PADI1, ISYNA1, SLC9A2, SCARB1, KRT14, TCEA3, HK1, MAMDC2, CAPN2, PLPPR5, COL10A1, MATN2, ANKRD35, PGM1, IL7R, PRXL2A, GPC6, POU5F1, COL5A2, PHLDB2, COL8A2, UBE2S, BEND7, AMZ1, STRA6, KANK4, THEMIS2, NREP, FHL1, FUS, ZNF469, ADAMTS10, HDAC4, PHF10, SSH1, SQOR, SGIP1, LAMC2, GDF5, HMGB3, PCYOX1, TM7SF2, RNF150, SLC1A4, ROBO2, CSPG5, TPM1, SURF2, ISM2, PLEKHA6, FIGN, NDST3, NTM, CCK, BEGAIN, HSPB8, ZNF521, DCN, CRTC3, ALDH3A1, TLN2, GABRE, PLIN2, TTR, IFT20, SSC5D, SERPINB1, COL4A2, DSP, GLYCTK, KLK5, PBX3, TMEM47, SLC17A5, PHKA1, PYGO1, C2CD4C, SPTLC3, GNL3L, ITGA11, GDF15, HBE1, LYN, RAB29, GJB3, FGF12, LITAF, TMPO, MAB21L2, PPM1L, HSPA5, PTGDS, EIF2AK4, CNTN3, TSC22D2, SERPINE1, VSTM2L, FLI1, NR2C1, RFC3, RBMS3, EPS8L2, COL9A3, UPK2, AMTN, NAALADL2, CDK15, TOMM40, TBC1D19, KRT7, ASF1B, ANKRD26, ZC4H2, PRAG1, KLF4, ITGA5, BDKRB2, EFNA5, MAP1A, ABL2, TNS1, FAM20C, CRACD, TFAP2B, HSPB7, COL24A1, FZD5, PLCD4, FOXO3, ERO1A, MC1R, DAD1, CABLES1, POLA1, FEZ1, SLC8A2, RND2, SLC24A3, WDTC1, CLU, SEC24D, SERPINA1, PID1, PKMYT1, LOXL4, SLC39A13, HHIP, LEP, ECHDC2, BBX, AIG1, CPNE6, PLEK2, KLHL18, SULF2, FRMD4A, ANKRA2, LHX4, CBLB, TACSTD2, TPD52L1, CA5A, CACNB4, COMP, UST, FOXO1, SLIT2, EDN1, IL4I1, DIO2, DCBLD2, EPG5, TM4SF4, GINS2, SLC5A5, SDC1, BATF3, LEFTY2, ABHD11, MEGF6, EPS8L1, UBQLN2, RPS6KA2, EPM2A, SYCP3, CD36, MYLIP, CITED2, CHST3, GNG11, PAMR1, LRRC3, DENND5B, SPSB4, NOP56, ITPR1, BLVRA, PPL, FBN2, DOCK11, PRR16, PRR22, NTN1, RIN2, TBC1D2, MMD, FGF5, MYO1B, OBP2A, CYP7B1, STXBP1, TMSB10, TCF19, CAMK1D, FCN3, NHSL2, HMSD, NPAS2, A2M, AXL, SAPCD2, TAGLN, C9orf40, PPP1R3C, CDC25C, ANG, KCNK2, NTRK2, FHOD3, SH3TC2, TCAF2, AFF2, H1-3, TMEM35A, NLK, CC2D2A, E2F2, TSPAN11, TIMP2, STXBP2, PLS1, TMEM200B, PPP1R1B, KIF9, BGN, P3H2, HLA-DQB1, SYTL4, CYB561, MPP1, SLC2A3, MCM2, NUAK2, NFAM1, LDB3, FAM43A, KRTAP2-2, ECSCR, SIM1, GGT5, ANKH, TACC1, LGALS9C, APOD, RNFT2, PTGS1, IL11, CHSY3, GPR137B, CEACAM19, RINL, KRT34, NFIX, SLC26A7, LMNTD2, PLD5, TOE1, STARD8, FAM229B, KRTAP4-12, HMGB1, PCLO, HAS3, CDA, STIM1, MN1, UNC13A, JCAD, PAX8, MICAL2, RDH5, ADGRG1, ENDOD1, APPL2, PAK3, IL18RAP, SOX4, SEMA5A, GJA5, ARL6IP5, FGF11, UGCG, CHRNB4, JAML, PIRT, DIPK1A, TSPAN5, LRRTM3, AHNAK, RASGEF1B, ECRG4, TSPAN10, ICAM1, WNT9A, CCDC190, OAS1, TNXB, EXPH5, SOCS5, ECI2, MAGEA11, ZBTB4, MAGI3, ZFHX3, FRMD5, SLC24A2, ZNF608, TNFRSF11B, KCMF1, SYNC, FAM107B, IL17RA, SLC9A4, CERS4, CTHRC1, PRRG4, TPRG1L, MB21D2, TMEM200A, MYLK, BNIP3, CLIP3, MET, LARP1B, KIF26A, PRRG2, FCHSD2, KDR, CBX2, EPB41L2, CD248, SOCS3, OR51E2, ITGBL1, LHX9, EFR3B, SH3BP5, TNFSF9, ARHGAP11B, CA12, MAP3K5, SLC9A5, RRAS2, SH3RF3, CPA2, MAMLD1, ZBED3, INAVA, KRT19, SPON2, THBD, NCAPD3, SELL, ACVRL1, LDLRAD4, COX7A1, ARHGEF26, REEP2, MAP4, NPTXR, CCDC136, EEF1A2, ARMCX2, SLC5A7, SLK, UAP1L1, DENND5A, TP53I11, DIAPH2, NUP210, TNNI3, ATP1A2, SLC41A1, CSNK1E, CLIP4, G0S2, CA2, WDR4, MT1F, COL3A1, NIBAN2, DEPTOR, PAWR, UTP15, LAYN, MFGE8, DTX4, NCAPG, ALX4, TNFAIP3, TMT1B, NAV1, SRSF1, RAB12, PLAAT4, CREBZF, CRIP1, ACP3, CENPM, NEXN, MARCKS, LANCL1, SERPING1, SIRPA, MCHR1, AFAP1L2, TMEM98, TCEAL2, LARP6, PHACTR1, INPP5J, TNFRSF6B, CHST15, LRP8, NR2F1, NHEJ1, CNOT9, CNNM1, CCDC149, DRAM1, PROSER2, H4C3, MPC2, MCTP2, B4GALNT1, KRR1, KLHL29, DAB2, CYSTM1, SCGN, MME, SPATS2, NCKAP5, AVPI1, ADAMTS12, SNAI3, SEC22B, WNT5B, PRPH2, FAHD2A, IFI44L, TGFB1I1, SLC6A12, PIERCE1, MOXD1, STARD13, CDC6, AZGP1, KRTAP4-9, HMGA2, FAM177B, EFEMP2, JPH2, RSU1, PALLD, CCDC184, MSC, ZYG11A, ANXA3, CDC42BPA, HPCAL4, TRPC4, AKAP12, CRABP1, NCOA1, B3GNT3, PKIA, CADPS2, NMT2, IQANK1, MCM4, ABCB6, ACTN1, KCNIP3, TBX19, B3GALNT1, NPW, FGFR1, FLNC, ATAD3C, PCDH7, ACOT11, CALY, PSG1, MCM10, PRPF40B, EGFLAM, COL6A2, IL6, SERPINB7, RUMY1, RTN4R, H2AC11, CARMIL3, HSD17B10, CDR2L, IGSF3, TLR4, SEMA4D, HEG1, SNRK, IL16, TTBK1, CCN5, STAG2, TRERF1, LGI2, DOK1, GRAMD2B, GABRA2, TEK, SVIP, SERTAD2, STC1, PIK3CD, KLF7, CDH13, ROR2, MEGF11, PDE11A, BCAS4, GRIA1, GABBR2, HIPK2, KPNA2, MICB, HPSE, TOX, RNF152, CYP1A1, ZNF536, ZEB1, PPP1R3B, LUM, TBC1D9, CIMAP1B, TMEM238L, SNORC, CYBRD1, GPR4, FGF1, DLK1, SAMD13, PRKAG2, AHNAK2, S1PR2, PPP1R14C, HMMR, DFFA, LUZP1, CALU, PSCA, CCDC80, AKR1B1, RAPGEFL1, IFNAR2, LRRC61, FAM184A, EZH2, SEMA3F, HHLA1, DEPP1, CCND2, ZNF185, NUSAP1, ERN2, RADX, RHOU, PRRT2, MCM5, FZD2, TMEM184B, PLEKHF1, APBB1, FGFR2, FTH1, GARNL3, CELF4, ARHGAP4, UBE2T, NPIPB2, NOTUM, TRPV2, MTFP1, PROC, NT5C2, CHI3L2, NOX4, NLRP1, C12orf75, SERPINB6, EMP2, C19orf33, IRF4, ZMIZ1, MYRF, TRIM21, SLC39A14, CPEB1, CRYL1, LOXL3, CDC20, ATP1B2, LONRF1, SYN1, ASCL2, LRRC32, KCNJ12, FAT1, UBTD1, PRPS1, ADAMTS2, RORB, WNT2B, ANGPTL4, SLC13A3, NRXN2, AHR, SSTR2, BHLHE22, TNFRSF21, RANBP1, ABI3, CCDC54, SYT7, RGMB, AMBP, LRRC56, BCL2A1, TMPRSS6, LLGL2, NUMB, FMOD, FOXP3, CARD10, FSTL3, GATA6, SHC2, FOXC1, ADAM23, CACNA1F, TMEM121, PET100, UBE2E2, EDN3, NT5M, ZFP36L1, MYO7A, SPIN2A, ENG, XYLT2, XDH, UBL3, PCSK7, ADAMTS3, TMBIM1, CA11, HOMER3, PTTG1IP, EPHA2, CGB2, LIX1, FYN, L1TD1, LDLRAD2, CELF2, NHS, KIFC3, AMDHD1, PPIF, SHROOM3, ANPEP, DTX1, SRPX2, MYO10, DPT, IRS2, SH3RF2, BIN2, TMEM220, EDIL3, CDH4, RGS4, DEF6, ADGRB2, AMN, MSX1, HIF1A, EXT1, AMOTL1, CCDC171, CHRNA5, FOXL2, MAP4K3, MMP2, CAST, ICOSLG, FIBIN, LOXL1, ADORA2A, ANKS1B, SHROOM4, NFKBIE, IL1RN, FBXO32, NOTCH2, CACNA1G, AP3S1, SLC16A2, GPRC5A, DHRS11, ARL4D, NNMT, WNK4, RAB32, DAB1, SLC4A7, TRABD2A, ZAR1, FAM222A, RAET1E, SPC24, GLUL, RAP1GAP2, IL1B, SLC1A3, SLC4A11, CYTL1, CEBPB, HSPG2, DHRS2, ELOVL5, SEC31A, SFRP1, SETBP1, TFDP1, DYM, CBLN2, AKAP6, KRTAP1-1, CD59, ARFGAP3, RASGRF2, SLC2A1, C2CD2, GADD45B, SLC7A14, GALNTL6, FOXG1, PTGIS, CXXC5, ADAMTSL1, MALL, ELL2, TUBB1, TRAM2, RSPO3, TLL2, AKT3, FAM220A, SIGLEC15, MGARP, LHFPL6, RUSC2, FOXF1, MEOX2, RGS3, MRAS, KCNMB4, CD70, GATA2, ITGA3, TSKU, AMOT, GAP43, CD320, PSMA6, WNT16, CCDC110, LRP2BP, KRTAP1-5, CILP, EFS, MRNIP, MBP, AGMO, IGFBP5, P3H3, ARHGEF10L, TMCC3, WNT11, ADCY3, CARMIL1, NGLY1, THBS1, ITGA7, IGSF11, GXYLT2, RBMS2, TINAGL1, DHFR, SYT5, GPAT2, FRY, GNG10, MAN2A1, TBC1D26, GNAZ, DBNDD2, SORL1, GRAMD1B, GAS6, RUVBL1, SMTN, TP53, MAGED4B, SUSD2, NFE2L3, PTCHD4, ACTG2, SLC7A3, ARHGAP24, STEAP1, FOXD1, GPX8, CSPG4, ZWINT, CDC25A, PPFIBP2, TCF7L1, NGEF, JAM3, MAOA, CLSTN2, RCN3, PGC, SHTN1, PRICKLE1, RIMS1, MOK, TSHZ2, UBE2C, IL15RA, FAM78B, REN, PLPP5, KLHL6, RIMKLB, MPV17L, MCM3, MMP24OS, TGFBI, CNTNAP1, RRBP1, ACOT4, EPOP, POLE3, SPSB1, PLLP, PIAS3, KCNQ5, MEIS3, UNC13D, OPCML, RFLNA, BRI3, CCL26, DNAH10, H2BC11, DYNC1I1, KIF17, CD74, TIMP3, GYG1, BEX1, SFXN5, TAFA3, CACNA2D3, GSDME, PRSS23, RCN1, CPE, NRIP3, DYSF, SPIRE2, SDC4, KLHL24, SYNDIG1, GAS1, EYA4, MYBL2, ANK3, CPED1, SMIM3, BCL3, GRIN2D, SYTL2, TICAM2, REPS1, ABTB2, LPCAT2, PDE1A, CDH2, C21orf58, ENPP2, DKK3, SULF1, ITPKB, HSPB6, RGS10, ARHGAP23, CSGALNACT1, MTCL3, INAFM2, CCL3, ANKRD18B, EGLN1, UNC13B, FGF7, TECPR2, TRAF1, COXFA4L2, FGD1, DNM3, MYPN, FAM111B, GPR153, RHOBTB1, RHOC, HGD, ATP2B4, RWDD2A, C10orf105, GALNT6, HSPA1L, AKR1C1, TMEM160, LMO2, PENK, NTSR1, SRPX, ORC1, SPRYD3, LBX1, ITGA10, ADARB1, KCTD12, TESK2, MORC4, DNAAF11, ANKRD1, ANKRD13A, CORT, TPM2, ADAMTS5, C6orf132, SLC10A4, MAGI1, CYP21A2, LRFN5, RFTN1, C1orf21, MCFD2, ITPRIP, MAFF, LIMA1, L3MBTL3, MLXIPL, RASL12, PRIM1, MSRB3, SPTBN2, ZHX3, ENHO, CARD11, SFN, RIPK2, TGFA, TRAK1, PABPC1L, NTNG1, SEC14L1, CLMP, TAB2, GFPT1, HLA-DRB5, ZP1, C11orf68, IFI44, DKK1, STEAP1B, WFS1, NIPSNAP3A, CCDC71L, CSRP2, NMU, LRRC8E, ANO2, SHROOM1, ADAMTSL3, MARK4, GAL, ANKRD40CL, MIXL1, CTSB, MARCKSL1, CA5B, BDNF, ECE1, MCAM, MCM7, NIFK, TRIO, SKA3, MID2, EFNB3, CNRIP1, GPRC5B, TFF3, TGM2, SLC43A3, STEAP2, LY96, ZNRF1, RFLNB, HNRNPD, ITGB5, CXCL1, HUNK, NKAIN1, LIF, PRKCH, OSBPL10, CACFD1, FCMR, SPOCK1, CCDC68, RBM8A, YPEL5, MPZL3, HAUS8, FILIP1L, FOXC2, VEGFA, SAA1, BCL6, CD68, KCNN4, DEPDC1, IDH1, HNRNPM, RRM2, MEF2C, FMNL3, HIPK4, PEAR1, VASN, LOX, PCDHGC3, WNT5A, PSG5, MLXIP, HSPE1, LIMS2, GNG7, IFI27, CCDC85B, UBASH3B, BCAT1, IGFBP4, CXCL12, THRB, ARAP2, CYP26B1, EFNB1, EBF3, TEDC2, PKNOX2, KCTD11, CIMAP3, PCLAF, GINS3, CADM1, CDCA8, KCTD4, POU3F1, SNRPG, HS6ST2, C19orf73, ENO3, PAQR3, SORT1, EXTL1, KANSL1L, ZNF703, PTPN14, P2RY6, PSTPIP2, MNMIP1, C1orf54, CPLX1, RBPMS, KIAA0040, FAM86B1, CALML4, SPECC1, EPAS1, MUC7, B4GALT1, LDHA, TIMELESS, ARHGEF39, AHDC1, ANO10, IGSF8, FBXO15, EHD4, SLC16A9, KLHDC3, SEPHS1, ETV6, SNX18, BMP4, ADAMTS13, DACH1, ZDHHC18, MRRF, JAG2, RAP2A, MELTF, KREMEN2, CLSPN, NPR3, TMC6, FGD6, PEAK1, POPDC3, EFEMP1, OSBPL6, EPB41L4A, ISOC1, COL6A3, KCNIP1, PBX1, SEMA6A, MEAK7, DLC1, NFKB2, RGL1, ENO2, PPP3CB, TRMT9B, CSRNP3, ALDH18A1, IFFO2, BMP2K, ARHGEF6, KCNG1, SNAI1, DYRK3, TBX15, CCNL2, C1QTNF5, SLC38A4, KIF3C, TSPAN33, COXFA4L3, SERINC2, LRTM1, STAT1, EBI3, INO80C, MBTD1, PTGFR, TBC1D1, RRAS, NUDT11, AQP1, LSAMP, ERGIC1, ACO1, NEURL1, SIPA1L3, TRHDE, C1orf198, FAM161A, RCAN2, CA9, ERG, NID2, COL27A1, ADD2, GPNMB, NUDT17, TNFRSF10D, RELL2, SV2B, MYH10, ELAPOR1, LYPD1, COP1, ARNT2, PLAT, FERMT2, SNX33, H4C8, DPYSL3, SYTL1, PTX3, KBTBD11, PPARG, SH2D4A, F2R, RALGPS2, IL19, CORO2B, MYO15B, TUBB3, ESCO2, APBA2, MEST, ULK4, TTC7B, HLX, TLE1, CREB3L1, CTIF, STAC, STARD5, PLK2, KIAA1549, CRISPLD1, ARSG, FOLR3, FN1, HBEGF, LCE2A, WIPF1, TDRD7, CYP46A1, LANCL3, PIANP, SH3PXD2B, GSTM4, TUBB4A, SUCNR1, CFAP92, CNIH2, SPOCD1, CD300C, PAPPA, KIAA1549L, CDYL2, TBC1D4, KRTAP4-8, SPC25, SYNPO, NSG1, LRRN3, LFNG, AK5, SLC16A3, PPP2R5A, ADAMTS7, MXRA5, ADGRL1, RRAD, SGCG, LPAR1, NOXA1, NDEL1, STC2, PPP1R18, RPRM, TGFB2, DENND2A, NXN, GALNT5, TSLIG1, OPN3, CAMK2B, ARL4C, ZDHHC9, NRGN, IL34, BAZ2B, NSMCE3, VSIG2, DDAH1, TANC1, FLRT1, TRIP10, GLIPR1, BCAR3, CHD7, RELB, RAPGEF1, PPP1R13L, MUSTN1, F3, DNAAF3, SLC25A45, SLN, FAM20A, RCAN1, MSN, PTH1R, IER3, FAM110A, IL33R, AZIN2, GBF1, CCBE1, HABP4, SLC19A1, BMP2, SRSF6, ZBTB32, MT1E, PTPN13, GREM1, PTPRU, SRGAP1, C2CD4A, ZDHHC2, DUSP10, ERFE, MAN1C1, NCAN, BBS9, ACSL4, COL4A1, PAM, KLF12, AGK, PRDM1, TMEM158, OR51E1, ZFYVE9, TRNP1, SSR3, GBP4, RALGAPA2, PTPRH, CDCP1, GNA14, SYNPO2L, CCNF, KCNAB2, GCHFR, KRT15, AOX1, SPIB, PIK3C2B, REC8, COL25A1, SMYD3, VCAN, COL2A1, HOXB5, AKR1C2, CSF1, EPSTI1, MASP1, HNMT, ARSI, ARHGEF3, DTNA, CYP24A1, MIX23, FAM124A, ARHGEF2, CLDN1, RAB3B, ANKRD34A, PLEKHG1, LPXN, PRKD1, CLCF1, C1QTNF6, DNAJC6, IRAK4, OGDHL, TCEAL7, MLPH, PXMP2, PDCD1LG2, MEDAG, TEAD3, FMNL2, COTL1, SYNGR3, VAT1L, SIPA1L1, ENY2, TMEM187, FATE1, NMNAT2, TNFRSF1B, CSF3, SLAMF8, ECM1, TSPAN15, FBLN1, COL15A1, ADAM33, TM4SF1, GJC3, MCM6, ASPH, ITGA8, SDSL, TPK1, ATP10A, ITGB3, CARMIL2, TBX2, CDC42EP3, DGAT2, SMIM10L2B, PYGM, CPB1, CD180, PITX1, RASD2, ADRB2, TRIM8, PITPNM2, LY6K, KANK1, DRD1, FANCE, NASP, FBLIM1, RCVRN, FBXW7, DACT1, KIAA1755, TRIM2, DUSP18, PSMB1, ST8SIA2, PTPRJ, GSTA1, PLPPR4, RTN1, E2F8, CAMK2D, PLAUR, EDA, ALPL, ABTB1, FIBCD1, PDGFC, SOX5, H2BC12, CCDC9B, IQSEC1, F11R, CSMD1, SOWAHD, RNASET2, FOSL1, CXCL5, PODXL, C10orf90, AKAP7, FST, SP140, SMC2, LACTB, ERRFI1, PDE4DIP, FHL2, DAPK1, PTGES, MPZL1, PRC1, CPS1, BLMH, AXIN2, NOS1AP, LBH, PEX5L, GPR12, CFAP251, HTRA1, PTGIR, MYOF, NTF3, KIF24, HIF3A, MYOZ3, ABCB4, KRT86, SERPINB2, SPEG, SFXN2, PIR, STK32B, GORASP2, ANKRD37, STRN, MRGPRF, TUSC1, STX1B, COL1A1, GDNF, GREM2, MDGA1, PSMA4, EMX2, FRMD6, BTN2A2, CDR2, QSER1, P4HA2, GJC1, DRAP1, CDCA5, H1-4, VAMP8, PGD, CDH23, TGM3, TNFRSF12A, INKA1, NOP16, KRTAP4-7, APBB2, LCE2B, SMURF2, TNIP1, SLC6A15, PLOD2, GPRIN3, PDE3A, KIAA1671, AGAP1, ADRA1A, H2AC14, CLEC2L, AUTS2, PLK3, CFAP57, XG, RBM24, PIGZ, PSG2, MFAP5, ERCC6, ADRA1D, ETV4, PSG9, SNPH, ADAM15, MYOCD, AP1G2, ARSJ, IRAK2, OLFML2B, CNIH3, NOVA1, TAF11, ITGA6, EBF2, CXCL8, CALHM5, TRANK1, SYNM, C1S, HLA-E, TACR3, TRPM1, ITGB2, NCEH1, PRR5L, MGAT1, ETNPPL, CD101, CLIC4, APBA1, LMNB1, NEFH, SNX24, AZIN1, SMOX, RIPOR3, H1-1, CYYR1, TSPAN18, DIRAS3, DNAJC9, NAPRT, PRKAR1B, HS3ST2, SATB1, BRI3BP, COL11A1, ZNF814, SLC9A7, PPFIA2, PTPRN, DNER, TFAP4, LIFR, TSHZ3, CHTF18, DDB2, SLC22A3, KIAA1614, FAM3C, SLCO4A1, CITED4, GEN1, TOR4A, HAS2, PRDM11, SCG5, SALL1, GRIA3, APLP2, SEMA4F, AFF3, KCNK6, SMAD3, CCNI2, TACC3, NOTCH3, HBA1, FNDC4, INHBA, BCAR1, MGAT5, CD4, SLC28A3, PLOD1, TPST1, CACNB3, ELFN1, F2RL2, HS3ST1, MEGF10, HDAC5, ADCYAP1R1, BNC2, CLDN11, FAM167A, SLC8A1, MYH13, CHAC1, GPR85, ABI3BP, NGF, PODXL2, CD274, FMN2, VAT1, PHF24, LYPD6B, ABHD12, CXCL14, ST3GAL1, ZNF385D, TFAP2E, RCAN3, MLLT11, NEFL, POP5, BTG1, SRGN, IGFBP3, GBE1, SCD5, CALCA, CDKN1A, OTOGL, ARPC5, ZNF516, FBLL1, MAPK13, TMEM178A, ECHDC3, HIC1, FOXL1, ODC1, ZNF704, PLK1, MIS18BP1, CTXN1, SACK1H, OSCAR, EXTL3, PANX2, KIRREL3, PTGER2, STAC2, STMN3, SNCG, COMTD1, CCN2, SAMD11, CERCAM, PPM1J
